Paper: PMC12674089
Source: Rummagene, which extracts columns of genes from supplementary tables. Genes are given as human symbols even where the study used another organism, and not in the table's order.

Column: MCO2-6-e70483-s001.docx-0-Gene
Genes (14): AKT1, KRAS, PIK3CA, CDK12, ERBB2, ALK, PDGFRA, KIT, IDH2, EGFR, IDH1, NRAS, TP53, BRAF

Column: MCO2-6-e70483-s002.xlsx-Tumour_cellularity-Gene_Symbol
Genes (363): INSRR, BMPR2, RAF1, FGFR3, ZBTB16, MET, C1S, SLX4, SLC16A1, RET, PTCH2, POLD1, AXIN1, STK11, CTCF, MGA, SYNE1, SNTG1, MAP3K13, ROBO3, FANCE, CYP2D6, MLH1, TCL1A, ACVR1B, NCOA4, POM121L12, SNCAIP, FGF23, AR, SRC, SUZ12, PMS1, AKT2, ERRFI1, ATRX, ZFHX3, PPP2R1A, PIK3C2B, SPTA1, SF1, SOX9, MNX1, HCLS1, PDGFRA, POT1, SOCS1, CNTNAP1, MEN1, PTCH1, SDHA, CYP2A13, KDM5A, DLC1, EPHB1, ESR1, IFNGR1, CCT6B, NUP98, H3C11, PLCG2, GATA3, CDKN2B, EZH2, TGFBR1, RYR1, IGF1R, DDR1, FGFR1, MSH3, SLC34A2, GNAQ, MST1R, RNF43, IL7R, TRRAP, CYP3A4, RARA, FLNC, FANCD2, EPHA2, PMS2, CSF1R, PIK3R1, CCND2, CHD8, ASPM, PTPN2, MAGI2, FZD1, MAP3K1, NOTCH2, FLT4, RB1, ASXL1, CARD11, RHOH, PTPRT, SMAD3, NOTCH4, CALR, TET2, FGFR4, CDKN1B, AXIN2, RINT1, CDKN1A, AKT3, NCOR1, SUFU, DDR2, H1-3, BRIP1, SMC1B, HRAS, AURKA, IL21R, CRLF2, FOXP1, CBFB, HOXB13, EPAS1, DRGX, DUSP22, JAK1, NFE2L2, XRCC2, CD5L, CPS1, BRSK1, NR2F2, BRCA2, B2M, SMAD4, NBN, FLT3, CASP8, KDR, RANBP2, EPHA5, CDKN2A, TNFRSF14, E2F3, CDK12, FGF4, H2AC16, AMER1, EZR, ROS1, MYH14, H2AC17, LRRC7, CDH11, GNAS, CHD4, SIN3A, CYP2C8, LRP1B, HMCN1, POLE, SMARCE1, BMPR1A, HOXD11, ERBB2, RSPO2, NPM1, GRM3, PALB2, EWSR1, IDH2, CDC73, SMARCB1, MITF, ERBB3, IGF1, IDH1, CNTN5, FANCG, BRAF, OR4C6, WT1, EP300, H1-4, ALK, MED12, DNMT3A, NF1, SMAD2, NSD2, BCL2, ATR, PTPRD, ARID1A, TSHR, MAP2K2, FLCN, NOTCH3, KLHL6, EPHA3, ARFGEF1, XPO1, SDHD, PDGFRB, GLI3, H3C2, CYP1B1, PARP1, PRKAR1A, KIT, KALRN, RECQL4, RUNX2, AFF2, GFRAL, CYLD, GRIN2A, ABCC11, INSR, SEMA3E, MYCL, HGF, HCN1, NOTCH1, MAP2K4, NRAS, ATP12A, PIK3CA, DMD, HSPD1, COPS2, BIVM-ERCC5, NCOA3, RNASEL, H1-2, ERCC3, MSH6, ARID2, EXT1, BRD3, ERBB4, PPP6C, MAP2K1, NF2, YY1AP1, TCF7L2, JAK2, TMEM127, TLX3, ATP2B3, DNMT1, IKBKE, CDH23, EPC1, DICER1, MAF, SYK, PNRC1, DPYD, PPP2R2A, PIK3CG, SMARCA4, ZNF831, CHD9, ROBO2, EXT2, CDH18, PAX5, TSC1, CBL, SVEP1, BARD1, TNFAIP3, GLI2, ELF3, TOP2A, FGF10, DCC, BRD4, FCGR2A, MSH4, PDK1, APC, CDK13, MRE11, CHEK2, FAT1, HEY1, RAD50, KRAS, ROCK1, TMPRSS2, EGFR, RAD52, NSD1, BRINP3, SETD2, CTNNA1, FLT1, NTRK2, FAT2, PIK3CB, TGFBR2, CLTC, PTEN, MTOR, TSC2, CTNND1, MLH3, MDM2, ARID1B, FANCM, EIF1AX, PPM1D, CIC, EPHB6, SOX2, TP53, PBRM1, ATM, ANKRD30A, BCOR, RPTOR, KMT2C, RUNX1, ADAMTS5, IRS2, TAL1, BTK, ABRAXAS1, FGFR2, KMT2A, FANCA, ABL2, HDAC4, RICTOR, TBX3, RBM10, ZFP36L2, NOD1, ACIN1, BLM, CSF3R, ERCC5, IKZF1, PIK3R2, MCC, KEAP1, ABCB1, PCK1, DOT1L, JUN, CREBBP, FBXW7, FXR1, CTNNB1, SERPINB3, GALNT12, RGS3, CDK8, KDM5C, CACNA1E, STAT3, WRN
